Gene lists read by software from the paper's tables and supplementary files (Rummagene). Names were converted to human gene symbols, whatever the organism studied; row order is not kept.

Genes (5): TGFB1, TNF, TP53, IL1B, ERBB2
Column: 41467_2019_Article_9843.nxml--Top_upstream_regulators
Caption: exhibited a high degree of positive correlation with human LSCC, especially with LSCC Subtypes **2**  Analysis of enriched upstream regulators and its core downstream pathwaysTGFB1TNFTP53ERBB2IL1B

Paper: PMC6517592
